Paper: PMC4851801
Gene lists read by software from the paper's tables and supplementary files (Rummagene). Names were converted to human gene symbols, whatever the organism studied; row order is not kept.

Column: 13148_2016_Article_213.nxml--Unnamed_0
Caption: for the expression level of each target gene (primer sequences are listed in Table **1**)  Primer sequences for real-time PCRTET1TET2TET3SNAILE-cadherinGAPDHP21Gadd45
Genes (5): GAPDH, TET3, TET2, SNAI1, TET1
